Paper: PMC10542897
Gene lists read by software from the paper's tables and supplementary files (Rummagene). Names were converted to human gene symbols, whatever the organism studied; row order is not kept.

Column: Table_1.xlsx-Table_S2-Table_S2_ssGSEA_immune_infiltration_gene_set
Caption: drug response based on GDSC database. We collected lactate-related genes from the literature in **Table S1**  Click here for additional data file
Genes (556): TGM5, RNASE6, CCL13, WNT7A, PLEKHG3, SH2D1A, SEC31B, GPR183, IL21, MAGEA11, CXCL9, ESM1, ZFP36L2, KLRB1, BTNL8, COL3A1, MMP12, TREM1, CCL17, CD70, GZMA, GRAP2, RCAN3, P2RY2, BCL11B, TEC, CD3D, CHI3L1, LST1, CDC25A, GIPR, TNFRSF11A, ZNF286A, PLCH2, TNIP3, CCR6, REN, CRYBB1, HPGDS, SMPD3, PKD2L2, PGLYRP1, PTGIR, TAGLN, CD72, CCL20, TNFRSF13B, IL7R, PTPRB, CD1E, SERGEF, VNN2, MMRN2, SAMSN1, ZNF222, ALOX5, MSC, LIME1, IFI44L, DCSTAMP, CTSW, MAP4K2, SKA1, HECW2, PASK, CD5, APOBEC3G, CTLA4, CD19, DCN, SLC12A8, HNMT, MAST1, PLEKHF1, ZAP70, CDH5, ETS1, CAVIN2, ACP5, LTB, TRIB2, CSF1, CD247, APLN, MAK, FCMR, BMX, CYP27A1, BIRC3, RGS1, CXCL10, GZMK, IL33R, RGS13, CD68, NME8, CRISP3, FLVCR2, GPR65, NAALADL1, AZU1, HAL, KIRREL1, CCL19, ASGR1, KIR2DS4, CSF3R, LTA, NIPSNAP3B, COL6A1, CYP27B1, SPAG4, FES, CCDC102B, CLEC2D, CEACAM3, MROH7, PVRIG, TYR, PCDHA5, IL18RAP, TCF7, SP140, ESAM, BCL6B, APOBEC3A, CD79A, SELL, BRSK2, TNFRSF4, GAL3ST4, CXCL13, CLEC10A, UGT2B17, TRAT1, GALR1, BARX2, IDO1, TLR2, CLEC7A, RASA3, PDK1, BCL2A1, CCL1, FASLG, SIK1, FZD3, PDCD1LG2, ADAM28, GPR25, RSAD2, CD209, GPR19, PMCH, MAP3K13, MS4A2, VNN1, BST1, PRF1, KLRC3, TEK, IL5, CD8B, ATP8B4, PRR5L, PTPRG, LAG3, PBXIP1, LAMP3, ACHE, CD33, LAT, RALGPS2, SIT1, TRPM4, CD22, TIE1, S100A12, RAB27B, MAP9, TCL1A, KYNU, FAM124B, RRP12, CD28, TSHR, EPB41, DGKA, CREB5, CD1C, HOXA1, CAMP, RASGRP2, CCR10, DSC1, GZMM, MNDA, BMP2K, IGSF6, IL1A, KDR, SCN9A, DHRS11, MS4A3, CCR5, INKA2, RIPOR2, TNFRSF10C, EMCN, C5AR2, ZBP1, VPREB3, IL5RA, CD4, CCL4, ST3GAL6, KCNG2, FFAR2, FRMD4A, PRG2, PADI4, GPR171, HRH1, CLC, NR4A3, TPSAB1, ADAMTS3, ITK, TLR7, RNASE2, NCF2, LY86, COL6A2, LCK, PIK3IP1, PLXNA2, CD2, ST8SIA1, CD6, IL1B, SLC12A1, OSM, MANEA, P2RY13, BMP6, SMPDL3B, LTC4S, PPBP, PPFIBP1, HLA-DQA1, LY9, CXCR5, DEPDC5, CD86, RRP9, FPR2, ANKRD55, SLC15A3, IFNA10, ADGRE1, FLT3LG, RUBCNL, KLRD1, HLA-DOB, IL7, SHE, TRPM6, NTN3, ZNF165, SSX1, TLR8, ICOS, C3AR1, DPP4, EBI3, SLAMF1, ADGRE2, GPR18, CD37, ADRB2, PTGER2, TNFAIP6, KIR2DL1, SPIB, CLEC4A, VILL, LILRB2, CRTAM, FAM174B, FBXL8, ORC1, C5AR1, HIC1, PAX7, MMP9, CA8, CCL8, CD79B, TBX21, P2RY14, CEMP1, CD40LG, UGT1A8, KIR2DL4, COL1A1, HHIP, TEP1, PTPRCAP, SIGLEC1, FOSB, FZD2, GZMB, CDHR1, HPSE, ANGPT4, BRAF, CEACAM8, FRMD8, FCGR2B, PGGHG, IL2RB, ADGRG3, TREM2, LILRA2, EPHA1, EFNA5, H2AC8, PNOC, CD180, CD80, FPR3, EPN2, ZBTB10, HSPA6, REPS2, PTGDR, NMBR, KLRK1, HDC, CCL7, GFI1, TXK, GNG7, CD1A, CXCL3, IL2RA, CD69, SLC2A6, CFP, IRAG2, MEP1A, TREML2, MBL2, FOXP3, DACH1, IL3, VEPH1, CCR2, PAMR1, ABCB9, HTR2B, GZMH, ZBTB32, IRF8, NPL, ELANE, CXCL11, ROBO4, FCER2, P2RX5, SOCS1, SPOCK2, CLIC2, BACH2, SIRPG, STAP1, STEAP4, MZB1, SLCO5A1, CD27, ICA1, ACVRL1, QPCT, CHST15, AIF1, AQP9, HESX1, MARCO, CCR7, ZNF324, BPI, ST6GALNAC4, MMP25, CD96, ARHGAP22, ABCB4, PLA1A, CMA1, MACF1, RPL10L, NKG7, AMPD1, CHI3L2, CD1B, LAIR2, CD300A, FRK, ALOX15, TMEM156, FPR1, APOL6, GREM1, TTC38, MYB, MS4A1, MS4A6A, P2RY10, ARRB1, IL9, MEFV, PGF, CCR3, RADX, PDE6C, LILRA4, EAF2, PEAR1, S1PR5, CXCR2, TNFSF14, GYPE, KCNA3, PSG2, RASSF4, VWF, PALMD, BCL7A, CST7, BHLHE41, C1orf54, BFSP1, DENND5B, TNFRSF17, EGR2, CASP5, NPIPB15, CCL22, TMEM255A, UPK3A, DUSP2, UBASH3A, CD160, BLK, MICAL3, CD8A, GSTT1, HCK, TRAF4, IL4, BANK1, DHX58, CD38, SHANK3, IL4R, DAPK2, ZNF135, CCL5, GPC4, LEF1, CMKLR2, CCL23, DIPK2B, ADGRL4, RYR1, FCN1, CR2, CPA3, NOX3, CCL18, IL12B, GASK1B, KLRC4, PLA2G7, CD1D, NLRP3, CD3E, CCL14, GNLY, COLQ, ETV3, CXCR1, FCRL2, CD7, NFE2, RENBP, MYCT1, FCGR3B, CD3G, KLRF1, HHEX, APOL3, COL8A2, LHCGR, GGT5, EDN1, KLRG1, KIR3DL2, FCER1A, SLC7A10, CDA, CXCL5, STXBP6, AIM2, RASGRP3, IL17A, NOD2, CD244, CLEC14A, ADAMDEC1, NCR3, BEND5, SLAMF8, MAN1A1, CHST7, TOP6BL, PDCD1, NCOR2, IFNG, WNT5B, MXD1, ADGRE3, ZNF442, PAQR5, IL26, CDH12, NTRK1, IL12RB2, CSF2, CDK6, MMRN1, IL18R1, CD40, DEFA4, CXCR6, HK3, CCND2, ACAP1, ASGR2, NPAS1, SKAP1, DPEP2, MGAM, CTSG, LILRA3, P2RX1, MAP4K1

Column: Table_1.xlsx-Table_S3-Table_S3_Lactate-related_differentially_expressed_genes
Caption: drug response based on GDSC database. We collected lactate-related genes from the literature in **Table S1**  Click here for additional data file
Genes (96): PSMF1, GLUL, PGK2, PSME4, GAPDH, ARNT, CD3E, NOS2, GLS2, PFKL, UBC, RBX1, UBE2D1, NUP85, PSMD6, ARG1, PSMB10, PSMD11, PKLR, IL1B, ARHGAP5, NUP42, IFNG, HK3, STAT1, GNPDA2, GLUD2, IL17F, PGK1, EPAS1, CXCL1, CD4, ENO1, NUP153, NUP214, PSMC3, PPP2CB, RELA, PSMB1, GLUD1, NUP43, GNPDA1, ALDH18A1, PPP2CA, PSMB8, STAT3, SEH1L, EP300, PGAM1, PFKFB3, STAT5A, IL18, GAPDHS, PPP2R5D, UBE2D2, NUP35, PFKP, CXCL9, PSMA8, PFKFB4, NUP133, PGP, ALDOA, NUP37, HK1, CCL2, EGLN2, ADPGK, PSMD5, RPS27A, PSMB3, STAT4, PGAM2, NUP188, HIF3A, CREBBP, GPI, NUP54, HIF1AN, PSMA4, UBB, IL24, TPI1, HIF1A, HIGD1A, AAAS, NFKBIA, ENO2, PIK3CA, ALOX12B, POM121, OAT, PSMD3, IL18RAP, GOT2, PSMD7

Column: Table_1.xlsx-Table_S4-Table_S4_Genes_significantly_associated_with_single-factor_Cox_analysis
Caption: drug response based on GDSC database. We collected lactate-related genes from the literature in **Table S1**  Click here for additional data file
Genes (49): CXCL9, PGP, TPI1, UBC, CD4, PSMC3, PSMB9, HK1, HK2, VEGFA, CXCL1, GOT2, PGM2L1, PSMD8, PPP2R5D, STAT5A, PSME1, IL12RB1, JAK2, GLS2, PSMD6, IL18, GAPDH, OAT, PSMD11, NUP155, IFNG, PSMC4, LIMD1, PRKACB, PSMD13, EPAS1, UBE2D2, GNPDA1, GPI, PSMB8, PFKFB3, PSMC1, NUP35, PIK3CA, BPGM, PPP2R1B, CD3E, TNF, ALDOC, RIMKLB, STAT4, UBE2D1, IL23A

Column: Table_1.xlsx-Table_S5-Table_S5_Genes_significantly_associated_with_multi-factor_Cox_analysis
Caption: drug response based on GDSC database. We collected lactate-related genes from the literature in **Table S1**  Click here for additional data file
Genes (49): NUP155, PGP, IL23A, PSMB9, HK2, CD3E, LIMD1, PSMC3, UBE2D1, PSMC4, PYCR2, NUP35, CXCL9, PGM2L1, PPP2R1B, HK1, EPAS1, PSMD6, IL18, PSMD11, JAK2, PSMC1, PSME1, PSMD8, GOT2, PSMD13, UBC, PPP2R5D, VEGFA, GPI, PIK3CA, PRKACB, STAT4, UBE2D2, BPGM, RIMKLB, GLS2, IL12RB1, PSMB8, TPI1, IFNG, PSMD14, ALDOC, STAT5A, OAT, CD4, GNPDA2, CXCL1, ARHGAP5
